Gene lists read by software from the paper's tables and supplementary files (Rummagene). Names were converted to human gene symbols, whatever the organism studied; row order is not kept.

Genes (5): CMYA5, PEAR1, SOCS3, SOX18, TRIP6
Column: 13148_2016_277_MOESM4_ESM.xlsx-Sheet1-Table_S2

Genes (9): CMYA5, PEAR1, RNF213, SEPTIN9, SOCS3, SOX18, TOR4A, TRARG1, TRIP6
Column: 13148_2016_Article_277.nxml--Gene
Caption: After adjusting for CTC, we identified 26 genome-wide significant direct effect aDMPs associated with **1**  Significant aDMPs with a direct effect on aging (n = 26)–PEAR1OBSNCECEL1P2CMYA5TRIP6C9orf167FOX12TUSC5SEPT9SOCS3RNF213SOX18

Paper: PMC5073885
